Source: Rummagene, which extracts columns of genes from supplementary tables. Genes are given as human symbols even where the study used another organism, and not in the table's order.

Genes (44): AHR C1QB SAMHD1 NR1H3 CD38 ENTPD1 SAMD9L CIITA ENPP2 CXCL10 C3 ADAMDEC1 TTYH3 SERPINF1 GBP1 GSAP FGD2 OLFML2B CD84 SLAMF7 SLC8A1 NHLRC3 ITPRIPL2 VASH1 C2 SEMA4A P2RY13 ACP2 RASSF4 PALD1 CMKLR1 SFT2D2 C1QA C1QC ST3GAL5 CXCL9 PTMS SLCO2B1 SGPL1 GSN TCF4 SYNGR2 IDO1 GBP4
Column: jci-135-195279-s126.pdf-0-gene

Genes (46): MILR1 TAPBP NAIP HLA-DOA DAPK1 CTSC TBC1D2B OTULINL PLD3 HLA-DRB5 ADAP2 VOPP1 AP1B1 ITPR2 ZNF518A SNX29 MARCKS ZBED1 STAT1 LRRK2 LGALS3BP RGL1 TMEM176B OAZ2 SPRED1 PHACTR2 TRIM56 TCN2 AXL STAT2 CSF2RB CD4 RASSF2 RUFY3 PLXNC1 PARP14 RGS12 RNF213 SIGLEC1 HAPLN3 IFIH1 APOL3 UTRN TNFSF10 PTAFR TFEC
Column: jci-135-195279-s126.pdf-1-MMP14

Genes (47): TACC1 TSPAN4 ZNRF2 SETX ZEB2 HLA-DQA1 PLEKHO1 N4BP2L2 PARP12 CTNND1 PLXND1 FMNL3 GIMAP8 CBX6 IGF2R RHOQ TMEM176A LARP4B ARHGAP25 CD163 ETV6 VPS13C SLC2A6 LPCAT2 SPPL2A TAP2 TXNIP GNB4 SIGLEC10 TAP1 IKBKE IFI44L IL18 NUB1 DMXL2 C1orf54 NADK FKBP5 NUDT3 STAT5A DPP9 NFE2L3 TLR7 FGL2 MBNL1 EHBP1L1 TNFAIP2
Column: jci-135-195279-s126.pdf-2-APOE

Genes (47): GAB3 CREBL2 SERPING1 JAK3 TLR4 LPAR6 HLA-DMB CYBB LGALS2 FPR3 FKBP15 VCP LILRB2 TRIM14 GNPTAB RCC2 AKR1A1 MPEG1 C6orf62 P2RY6 KLF13 RRBP1 SLC43A2 SPINT2 SECTM1 SMURF2 ADAR GOLGA4 LILRB1 SPATS2L CYFIP1 G3BP1 BMP2K GAA SLC15A3 APOL2 NARS1 PNPLA6 PARP9 TNS3 MNDA DNAJC13 MS4A6A GM2A FYB1 CHD9 ADA2
Column: jci-135-195279-s126.pdf-3-MACF1

Genes (8): SCPEP1 NCKAP1L LILRB3 ABHD12 PLEKHO2 KIAA0930 ATOX1 CTSZ
Column: jci-135-195279-s126.pdf-4-KCTD12

Genes (49): NDRG1 TRAF3 VPS45 RABGAP1 FDFT1 SLC49A4 MTMR3 STX12 DHX29 SLC27A2 SHMT1 AKAP11 PDCD6 SLC12A4 COL17A1 PTPN23 RNF114 SPG21 PLEKHB2 LY6K IKBIP CHD2 SCYL1 TEX264 LMF2 RAB27B SYAP1 AIFM2 VAC14 RAB9A CD2AP GALNT2 SORD RAB12 RAB21 RAB1A NEK9 ANKRD13A STON2 AKR1B15 KIRREL1 CD320 NEDD4 RNF167 JOSD1 VPS28 SLC7A1 ATG4C HPS5
Column: jci-135-195279-s126.pdf-5-Gene_names

Genes (49): ARPC1B RPS9 HDAC1 TOP1 PHACTR4 TJP2 SEPTIN7 ARPC5L LMNA NDC1 AURKAIP1 ARPC2 GC IPO9 MCM7 TRIM28 SH3BP4 DCAF13 CTSB DDX17 CNOT2 LSM12 H1-10 RPL31 PRPF19 ADD3 PES1 DSP DYNC1LI1 CSNK1A1 KHSRP TUBB2A RPL29 ELAC2 SRSF7 GALK1 DDX5 H1-3 MYH9 DMAP1 DBN1 PELO CPSF6 ATXN2 LTF SGTA SNRPB LRPPRC MT-ATP6
Column: jci-135-195279-s126.pdf-5-Gene_names_1

Genes (51): CHMP7 USP8 XPR1 TRAF6 ZDHHC20 OPTN FKBP2 YIPF6 EIF3J VTI1B TRIM16 ARHGDIA PPP6R2 VPS37A ISOC1 RCN1 CSNK1D WDFY1 SLC39A8 OSBP BGN PPP6R1 GBF1 ACVR1 PTPN9 ILK GABARAPL2 VPS37C MRPS27 TRIP6 RAB27A ITGA2 AGL ADPGK TM9SF1 B4GALT5 NOCT YIPF5 UFD1 TRAF1 DESI1 SLC4A7 ADIPOQ POGLUT3 STXBP2 UCHL3 MYL10 PLG UGGT1 SLCO4A1 SH3GLB2
Column: jci-135-195279-s126.pdf-6-TRIM44

Genes (51): SPCS3 ATAD3A F2 MCM2 MT-CO2 WDR36 GEMIN4 CALM3 DYNC1LI2 H2AC20 MARK2 CAPZA2 CAPZB AFG2A ISG20 CPSF3 RFC4 TUBB GNAS SACK1B KRT15 PSMA6 WDR82 HGH1 KPRP TXNDC12 ALDH2 GNA13 HSDL2 TWF1 RBM39 XRCC6 NCBP1 RPL30 NOL7 LARP4 MTDH CAVIN1 GRWD1 MARK1 EED RPL38 KIF5B NUFIP2 FABP4 AIFM1 SRPK1 MYH2 CIB3 SART1 ASH1L
Column: jci-135-195279-s126.pdf-6-APOE

Genes (51): PEX16 ABCC3 OXA1L DNAJC2 LPP TMED9 PIGT TRIR DYNC1H1 SLC12A9 VPS11 S100A8 CSK MAP1LC3B CHMP3 NDRG3 PSMF1 CHMP5 N4BP1 GLOD4 SELENBP1 ASNS SERPINF2 CD63 DNAJB2 UBQLN1 GPX8 IL6ST STX3 PSMB3 KPNA3 VAMP7 NCBP2AS2 BET1L HLA-E MYL4 RELT ZFPL1 ASPN SYNPO2L CIAO2A VTI1A GABARAP STARD3 MAPK3 SHC1 PRKAR1B NOTCH2 CCDC25 GAPVD1 TM9SF4
Column: jci-135-195279-s126.pdf-7-B4GALT1

Genes (51): DHX36 ATP5PB PSMB5 LMNB2 EIF2B4 A2M RPL17 ANXA3 TALDO1 SSRP1 LUZP1 DEK ACTN4 SSBP1 RBM15 PSCA PSMA2 GNL3 RHBDF2 SUPT16H SF3B3 RBMS2 LAMC2 CCAR2 LONP1 TNNI2 HERC5 GSDMA UPF1 RPL32 ABCD3 DAP3 KLF16 H2BC18 DDX19B RBM14 RPS6 CHTOP IMMT RPL24 KIF18B RPS23 GLB1 U2AF2 EIF4E ALYREF CTNNB1 NDUFB10 NOB1 NUP153 PPP1R18
Column: jci-135-195279-s126.pdf-7-LYPD3

Genes (51): CHM NCOA4 P3H4 FTH1 PLXNA2 GPRC5C BET1 RHOD ATG3 RAB22A MTMR4 COG6 NCEH1 WDR7 YTHDC2 MPZL2 PPP4R1 RABEPK KEAP1 UBASH3B ARFRP1 VPS26B COPZ1 SQOR MARCHF5 OCIAD2 AKR1A1 ELOVL1 PEDS1 SNX27 STK24 NDUFS7 DUSP3 RB1CC1 ZNF207 RNF141 TMEM63B ELOVL5 CTDSP1 STRIP2 SDF2L1 RAB5A ATP11C NEDD4L CHMP1B UNC5B EIF4H CEP131 COX5A NDUFV2 ARIH1
Column: jci-135-195279-s126.pdf-8-FAM3C

Genes (51): SPATS2L LTV1 RPS24 SET ACTN1 HAL POP1 HNRNPA3 DHX15 CSTA STAT3 H2BC21 RFC1 RPL22 ESD KPNA6 STAU1 KRT14 RAVER1 DIMT1 PKP1 LGALS3BP SLC25A10 RBM8A GPBP1L1 OASL PDLIM4 MYO1E LYAR DNAJA3 KRT1 HNRNPA1 EGFL7 DDX41 SVIL UNC45A KRT2 SPTBN1 KRT5 RBM47 PUM2 TXN FUBP3 KRT7 FLII CBX8 CAT KRT10 THAP11 FLG PTP4A2
Column: jci-135-195279-s126.pdf-8-LRRFIP2

Genes (51): S100P FTL NBR1 SRC VAMP8 RAB30 TAB1 ANKFY1 IL13RA1 COL1A2 PARP4 ATG101 SQSTM1 PEPD TBC1D15 ENOPH1 MFF PIBF1 ALDH3B1 ATG13 VN1R5 NOTCH1 MCL1 ITGB4 AP3D1 REEP4 MYOF PCSK9 LRATD2 SIL1 BMPR2 TNFAIP3 LRPAP1 CALCOCO1 PLXNB2 VPS39 TNIP1 LAMTOR1 HMOX2 CLCN7 EDF1 VAPB STING1 UBL4A KPNA4 TAX1BP1 ATG9A ANKRD33B TBK1 CLCN6 CASP7
Column: jci-135-195279-s126.pdf-9-MGAT2

Genes (51): LASP1 RPS28 PARP1 AGO2 DAPK3 ADAR KANK2 FGFBP1 CNNM3 SPECC1 DDX21 HNRNPM MKRN2 SNRPA1 KRT9 KRT85 HNRNPUL1 HNRNPL RPL23A SLAIN2 PABPC4 PTBP3 APOH SERPINB5 GNB1 C6orf132 LLGL1 RALY HNRNPH1 DDX24 PSMA4 TRIM21 XRCC5 CGAS DIS3 KRT18 COPG2 KRT17 KRT78 BST2 CREBRF MYBPC1 MRE11 ILF3 MATR3 GNAI3 YEATS4 RPL36AL CLK3 DHX30 NCCRP1
Column: jci-135-195279-s126.pdf-9-PAPSS2

Genes (51): GFUS TRIM14 PTGES GLT8D1 APMAP CC2D1B SEC62 VPS33A NRDC MFN1 LSG1 TXNDC5 RAB3GAP2 STAM2 IST1 IL4R RAB31 RDH11 SERPINH1 ULK1 KTN1 SAR1B RAB3GAP1 ATP13A3 DAGLB HGS FADS1 IFNGR1 PRKAR1A SQLE DDR1 PTPRJ ESYT1 PI4K2A ARL8B CYLD PLK1 VPS18 SDCBP PMM2 PPP6C UAP1 TPRG1L SLC12A7 YKT6 RAB43 CDC37 DERL1 ARHGAP1 KLHL41 SPATA2
Column: jci-135-195279-s126.pdf-10-AZI2

Genes (50): EFHD2 ARAF FLG2 H1-5 SEMA3B GAR1 PSPC1 CENPV ILF2 MYO1C HNRNPR PCID2 SFPQ WDR33 YBX3 RRP1B EIF3I C11orf98 LEMD2 CUL1 CMSS1 UBTD1 KRT81 KRT74 XRCC1 KRT80 RALA C4A NOP56 NUCLEOLIN FIP1L1 MACROH2A1 GNAI2 RRP15 OGDH YBX1 VTN POLD1 KRT8 ABCG2 DSG1 CPA4 UQCRC2 SP1 ACTB SSB IMPA2 DDX50 MFGE8 FBL
Column: jci-135-195279-s126.pdf-10-LMNB1

Genes (51): LSR RAB10 PCM1 PDCD6IP DNM1L AMPD1 PRKCI SARAF LCLAT1 KAT5 STX17 PPCS LMAN1 CCPG1 CKAP4 RHEB MBOAT7 THOP1 HPS6 KCNJ12 GANAB TPM2 RBM7 IL7R NUP155 RAB3A RNF149 NAPA RAB5C SLC27A4 FABP3 VAMP3 PARP10 HPS3 ELOB LRP10 RHOG ATG16L1 CLTA STAMBP SPTLC1 VPS4B TSG101 ITCH HYOU1 ATP6V1C1 JAK1 EIF4A2 EPRS1 NTMT1 CALR
Column: jci-135-195279-s126.pdf-11-CALCOCO2

Genes (51): PDE4DIP RPS7 BLMH USP10 MAP7D3 EFR3A FTSJ3 NOP58 MRM3 MIF CRIP2 DCP1A ZNF143 VWA3B WDR26 EDC3 H2AZ2 RSL1D1 PURB DDX54 PPP1CC NCOA5 VIM CASP14 SHFL MRPL28 CEP78 ARHGAP45 SPTAN1 PTBP1 TRIM56 IRF9 SAV1 FMR1 SF1 NONO CTSA ELAVL2 DSC1 FAM120A FXR1 DHX9 NSF KRT77 PLEKHA7 GTF3C4 ZFP36 TMPO SF3B2 TUBB4B CACNA1B
Column: jci-135-195279-s126.pdf-11-RBMS1

Genes (51): CMPK1 CRTAP LGALS9 ZDHHC13 ACAT2 SFN FYCO1 TMEM214 SLC20A2 UBE2M AASDHPPT EGFR SERPINE1 ANGPTL4 TRIM26 ATP2C1 COL1A1 TNFRSF10A GOSR1 APOB TRIM32 ERP44 ATP2B1 ATP11A PPP6R3 STX8 MYO15A SACM1L KCNN4 KPNA1 PDIA3 BZW2 CMBL RNF31 PGD CHMP4B ABCC2 PARP14 PGAM1 HSD17B12 EPHB4 GSK3B CANX PLXNA1 SERPINB1 SAFB TOR1B RAB32 SNX3 BROX ELFN2
Column: jci-135-195279-s126.pdf-12-ATP6V1A

Genes (51): MYH14 MYL12B ARG1 DDX18 GGCT FXR2 SACK1H ZFR U2SURP ARPC3 PRKAR2A TMOD3 DST PSMD13 TOP3B LUC7L2 SUGP2 PLAUR CD109 G3BP2 PABPC1 GTF2IRD1 TBC1D10B CMAS ELAVL1 MSLN STOM PHLDB2 MOV10 PPP1R10 PURA KLF5 BECN1 ERC1 CNBP G3BP1 GPC1 MYO6 STAU2 CASC3 NOL6 ZC3H7A CEP89 ARL6IP4 CPSF1 DKC1 BASP1 ALPI SCRIB CAPZA1 TDRD3
Column: jci-135-195279-s126.pdf-12-PLEKHA6

Genes (51): PRNP WBP2 ZMPSTE24 MRPL24 PGRMC1 SLC12A2 PRRC2A PCMT1 PRKCSH AIMP1 MTPAP RAB20 IFITM3 GDI1 PPP1R13L EHD1 PDIA4 IL1RAP TNFRSF10B TMEM43 AIMP2 TOM1L1 NUDCD2 TNFRSF21 SLC25A20 ZC3HAV1L PPIB NAPG CLPTM1 ITGA5 RAB18 LSS CYP51A1 DHCR24 NDUFA6 RIPK1 TMX1 APOL2 FBN1 ATL3 EIF5 CSTB TPD52L2 CDCP1 SAR1A TIFA SEC22B RAB7A PLAA UBXN6 VPS4A
Column: jci-135-195279-s126.pdf-13-TPT1

Genes (51): LMO7 MYO1B PIK3R4 CTBP2 RITA1 SPOP NUDT5 ABLIM1 AIP ZSCAN26 NRBF2 INTS6 SPTY2D1 PIK3C3 FMNL2 RAI14 GNG12 ZMYM1 ABL2 SENP1 MRPS17 DIAPH3 LIMA1 PYCR2 DNPEP CD55 CCDC137 SPECC1L KLF10 GTF3C5 GNL3L CHAMP1 CCDC9B NT5E ASCC1 ACTR1A MYO1D SDR9C7 RSPRY1 MYO1G ALPP MISP UTP18 KRI1 NKRF TENT5A MX2 DDX56 ZNF185 IGF2BP1 FAM120B
Column: jci-135-195279-s126.pdf-13-TPM4

Genes (50): TRAF2 PLOD3 OSMR TMEM59 TNFRSF1A SCAMP3 LANCL1 GOLPH3 RAB8A FKBP8 NSFL1C PPIA VPS41 PLPP3 PTPRS AMPD2 ACVR1B HSP90B1 KPNB1 DNAJA2 RIPK2 TOMM34 UBIAD1 PAFAH1B2 ERO1A ALDH6A1 SLC39A7 PACSIN3 EDEM3 CMIP COPS4 STUB1 TFRC COL14A1 PGRMC2 HMGCS1 RAB1B MYH8 SEC63 DNAJC3 PRKCD SPRYD7 TMX3 PODXL NDFIP1 TCAF1 PLPP2 SNX1 SLC12A3 ANXA8L1
Column: jci-135-195279-s126.pdf-14-ATL2

Genes (51): DNAJC10 POTEE GNAO1 SNRPD2 GPATCH4 SEMA3C DDX39A LIMCH1 ACOT13 ANP32E ITGA6 NUDT16L1 PRPF6 NES NKD2 GATA2 KRR1 CD59 RNASE7 FRG1 HPRT1 FBXW11 NMT1 LRCH3 PPP3CB USP5 PAK1IP1 DAG1 STRBP RBM28 MPRIP RTN4R FMNL1 UVRAG TRMT1L DDX31 AMOTL1 ADAMTSL4 ZNF444 PLRG1 CCL5 IGF2BP2 RPS6KB2 MARCKS SEMA7A CNN3 TRIOBP ZC3H14 COASY PCYT1A GJC1
Column: jci-135-195279-s126.pdf-14-GTPBP1

Genes (51): UFSP2 ARFGAP1 ITM2B SEC23A SEPTIN11 DNAJB1 EPHA2 P4HB STX6 PTPA RARS1 TBL2 GLO1 TBC1D17 TARS1 CERS2 CDK2 TCIRG1 ATP6V0D1 RAB34 SLC39A1 PLN MPLKIP PRDX5 GPRC5A P3H1 AMFR HNRNPDL KARS1 ATP2A2 PGLS AKR1B1 RPS27A PTPN1 PDIA6 ATXN10 STX10 FAM20B CCDC61 COTL1 GSK3A CHMP6 FRY PDXDC1 CAP1 PITPNB EIF5A ATG5 NDFIP2 RHOF GPD1
Column: jci-135-195279-s126.pdf-15-KLC1

Genes (45): ABI1 CAMK2G PPP1R9B ACTBL2 PLCD3 AFAP1 CDH13 HELZ2 AKAP9 ZCCHC3 MYH10 NCBP2 UACA YTHDF2 KRT19 TGM1 SPATS2 CPSF4 LIG3 NEXN NIFK SMN1 ATP5MG ZBTB34 ERAL1 F5 ITPR3 CPSF2 ULBP2 EDIL3 GNAI1 CDSN YY1 KLF4 RASA3 RBM17 GRTP1 ITPRID2 TSR1 KLF3 PLS1 KGD4 SHTN1 AHCYL1 MELTF
Column: jci-135-195279-s126.pdf-15-CORO2A

Genes (51): DARS1 EEF1E1 TELO2 IDH1 UBE2L5 ALG5 RRM1 ARRDC3 IPO5 PHLDA2 SLC30A7 CPT1A SBDS PFN1 OAS2 IL18 TBCB KRT6B AK1 CYB5B ANXA1 ALOX12B SRP72 RTN3 UBE2K ADGRL2 VPS35 TAPBP TNNT2 RER1 VPS26A HACD3 CHUK TTC4 PGM1 ATP6V1B2 KRT16 QARS1 INF2 TAF6L HSPB1 THRAP3 SPINT2 TAP2 MYDGF SH3GL1 NAMPT PIP4P2 FSCN1 RAB11B ALG1
Column: jci-135-195279-s126.pdf-16-POR

Genes (51): ATP1A2 VPS16 SLC25A4 TRIM29 DDOST PRKACA AP1B1 RRM2 VCP NSDHL GOLGA7 GPI ENO1 MAGT1 TUBGCP2 FABP5 TRAPPC3 SNX17 SF3B1 TTLL12 PARVA MRPS12 YWHAH MROH1 MSN SGCA MET ANKRD28 TMEM33 UBE2NL PGM3 EEF2 STX7 UBE3C HSPA2 RAB6A STX5 PLCH1 YWHAZ ITGB1 S100A11 FARSA MVP ALDH3A2 AP3B1 CKMT2 PLOD2 FLCN CRK ENO3 TMEM11
Column: jci-135-195279-s126.pdf-17-PSMD6

Genes (51): ABHD12 COPA SGPL1 USP14 SLC38A2 NIBAN2 CTPS1 MYL2 AXL ALG8 CASQ2 PLSCR1 EHD4 FN1 MGST2 UBA1 PRMT3 NXN DNAJB4 YIPF4 YWHAG SLC38A1 NDRG2 QPCTL EMC1 RHOA PAFAH1B1 RPS18 CBR1 UNC13D ATIC GLRX3 EPPK1 HTATIP2 ADAM10 TNC MYH6 HSPH1 PLEKHH3 ATP2A1 PGK1 OTUB1 FHL1 COQ9 PVALB TUSC2 ACO2 CAPN7 GARS1 TMCO1 EIF3G
Column: jci-135-195279-s126.pdf-18-ANXA5

Genes (51): YWHAE UGDH GYG1 FHL2 COX5B SMC4 PPP5C PPP2R1A CLCN3 CAPNS1 ETF1 ACAA2 RAB2A AP1G1 EIF4A1 RELL1 CSRP1 CS TOR1AIP2 ERBB3 DECR1 COLGALT1 RPN1 CLPTM1L ATP1A1 SRRT CFL2 STOML2 RPS27L ACADS SPART PYGM COPS2 NDUFV1 PBK YES1 SLC35E1 AP3S1 SDF4 COX6B1 FAR1 NOMO2 ALB OXCT1 PSMD4 TMEM97 COPS5 ITPRIPL2 SLC6A6 DPM1 ASS1
Column: jci-135-195279-s126.pdf-19-DNAJA1

Genes (51): OSBP2 HBB SERBP1 MYOZ2 RPN2 AP3M1 LDB3 PPA1 SNX6 CA3 LRRC8A ETFDH NID1 SRPRB IDI1 ACADL TRIM11 BZW1 ATG7 SARS1 EIF3B RPS5 CRYAA XRN2 RUFY1 SRPRA TREX1 OGN ATP5F1D RNF19A HSD17B11 MYH1 DHRS4 LUM KIFC1 ARF5 TNS4 MAP3K20 DIABLO HADH COPG1 VASP OSBPL9 EIF4G2 MDH1 ABHD16A PI4K2B MRPL16 HSP90AA1 DYNLL2 CKM
Column: jci-135-195279-s126.pdf-20-PFKP

Genes (51): SUN2 RFC2 ADSS2 WDR1 ACSL6 HSPE1 PTPN11 PFN2 ACSL3 TTN SEC11A ERAP1 SDR16C5 MYH7 UQCRC1 NAP1L4 FKBP9 TES PKP2 COL6A3 CRAT MARS1 TPI1 ARL1 SND1 HLA-C PKM SLIRP NFKB2 HPR CARS1 RRP12 CCT6A COX6C YWHAQ ACTN2 SEC24C ACTC1 ISG15 NFKB1 CFL1 HSPA8 CDK1 ACP1 FASN XPO7 GFPT1 PARP12 STT3A MAP2K1 VTA1
Column: jci-135-195279-s126.pdf-21-ATP1B3

Genes (51): DCTN2 G6PD NIT2 IDH3A TMED10 MRPS7 RRAS UBE2I RTN4 TBC1D10A GSTM5 DDX60L KDELR2 PARK7 TNNC1 FERMT2 OXSR1 RAB35 TGFBR2 SNCG ATP1B1 LPCAT1 COX7C ACYP2 SCD MYBPC2 GNL2 MYOM2 DTX3L PPP2R2A ZYX CAPG DNHD1 PSMD2 TIPRL FGB AP1M1 GRAMD1A PRDX6 MRI1 DDRGK1 TRAPPC4 MAPK1 FBXO45 CASP1 SYNPO2 TRAP1 CRYAB ACSL1 SEC61B PSME2
Column: jci-135-195279-s126.pdf-22-SEC31A

Genes (51): SKIC3 SLC16A3 APRT NDUFA9 ACTN3 NQO1 MYL3 MTREX RAP1B OAS3 ADK DHCR7 RAP1GDS1 KYNU TNPO1 ECHS1 BUB3 COPS3 MTCH1 BAG3 SRM NEB SLC25A3 HSP90AB1 TFG EEF1G PFDN6 TMEM185B HARS1 DENR TOLLIP NUTF2 FGFR3 PAK2 RAB14 RETREG3 PLOD1 NHERF2 LGALS1 EEF1B2 MTHFD1 TXNRD1 VANGL1 RAN TYMP STX4 CHCHD3 MYL11 PRSS3 GART SERPINB6
Column: jci-135-195279-s126.pdf-23-PATL1

Genes (51): TNNT3 RPS29 MYOM1 EXOSC4 NDUFS1 MOB1B SEC24A FAM168A ZDHHC9 NCSTN ALG11 GSPT1 SRL CNDP2 MTHFD1L PLIN3 RCC2 UGP2 MDH2 SERPINB3 CDC27 RPL23 HSPA1B GNG5 PXN NDUFS2 API5 RAB4A FNIP1 DSTN YARS1 RPS10 SOD2 MYH13 ARF4 TPM1 TRIM22 PALLD PSAP MYLK RANGAP1 MT-ATP8 VAT1 OTX1 CDK9 CASQ1 AAAS IARS1 PRKD2 MYH4 NUDC
Column: jci-135-195279-s126.pdf-24-RNH1

Genes (51): PRELP NUP160 HNRNPC ALDOA PDHA1 EEF1AKMT4 RPL19 TMEM167A PAM ACTA1 LDHA TNNC2 DNAJC7 PRDX4 ARL3 CLTC VAPA HADHA GET3 CUL4A PYGL ZC3H12A SLC7A5 NUDCD1 MYL1 DLAT CEP55 MAP2K7 SLC20A1 DNAJB11 GOT1 IDH2 ERGIC1 EHD2 HNRNPD CLIC1 OPA1 PYGB ARCN1 MAP4K4 ENO2 SLC3A2 MTCH2 DCUN1D3 ME1 PSME1 COXFA4 GSTP1 IDE CAPN2 COL6A1
Column: jci-135-195279-s126.pdf-25-CAP2

Genes (51): HADHB FKBP4 NARS1 GOT2 PRMT5 AHCY CPNE3 TLN1 RPS19 HRNR RAP2C ERP29 CARM1 LRRC47 P4HA1 UCK2 TK1 NME7 NOP2 VDAC2 ACOT7 VDAC3 AP2B1 EZR GCLM IGLL5 RNMT HNRNPH3 NDUFS5 HSPA5 ATP5F1B PDLIM5 PRSS23 ABCE1 CDK17 ADRM1 HSD17B4 COPB2 ESYT2 CYCS PSMD3 DUSP11 RPS16 TKT ELP1 RPL37A COPE PPP2CB AHSA1 APEH MAGED2
Column: jci-135-195279-s126.pdf-26-RNPEP

Genes (51): GPS1 AP2A1 SLFN5 CCT4 DRG2 LARS1 CD70 SRP68 GMPPA NDUFA3 PARP9 HFE EIF6 OLA1 HBA1 S100A9 ATP5PO SUMO3 SLC25A1 UBAP2L PDHB HERC4 PCBP1 RTRAF RABL3 HDLBP PFKM WARS1 PEBP1 PSMD11 CCT7 TM9SF2 CA2 COPB1 TBC1D5 MYOT DTYMK EEF1D CCT3 EIF2A IGF2BP3 TECR WIPI2 DUSP23 RELA OAS1 FEN1 SOAT1 LRRC40 TMEM263 LUC7L
Column: jci-135-195279-s126.pdf-27-SLC25A22

Genes (50): QDPR IPO7 HK2 HM13 OGT ACTR2 BIRC2 ARF3 PSAT1 TNIP2 APP POSTN PC PSMC6 PSMC2 IQGAP1 UGCG EPS15L1 ATG14 SMAD2 STIP1 HLA-A OTUD4 TBCE GMPS SMC2 TPBG DCAF7 CKB IGF1R TRAF4 FAF2 VDAC1 PSMC5 TRIM25 OR51L1 CSRP2 ETFA GNL1 MGST1 CCT8 PSMC1 TRIP4 CPSF7 GTPBP4 HNRNPAB SEC61A1 DHX57 UBA6 RPL7A
Column: jci-135-195279-s126.pdf-28-AGPAT5

Genes (51): TNNI3 DNAJB12 PAFAH1B3 CCT5 PSMD12 ZNF106 IFIT2 P4HA2 PRDX1 BLVRA HSPA4L ZC3HAV1 XPO1 RPL26L1 FUBP1 SSR1 MAP3K5 CORO1B MRPS14 CPNE1 RHOC AFG2B DRG1 DDX3X PSMD1 FUS SUCLG1 SKIC8 RPSA BIN1 CLPX ZFP36L2 NTPCR EBP PAICS FLNC SLC25A13 PSMD14 CDKN2A SLC25A5 AP2M1 PRPS2 MYPN GNB2 LETM1 DAZAP1 AKR1C1 PPP1CB ACADVL RHOT1 GDI2
Column: jci-135-195279-s126.pdf-29-TGFBI

Genes (50): TRAM1 SLC25A11 RFC3 IFI44 CYB5R3 B4GAT1 S100A10 VKORC1 TF RAB13 RAC3 DCD RDX PRDX2 RPL36 PYCR1 RAP2A NAA15 ANXA11 RPL13 CCT2 RPL11 PON1 ABCF1 EWSR1 LRRC59 RPS25 EIF2B2 CDKN2AIP RPS3 FAM171A1 SDHB EIF2AK2 AK2 CUL2 DNM1 TAGLN XDH ATP5F1C STT3B TMEM165 GLG1 SLC7A11 KRT6A SAMHD1 EXOSC6 CYC1 CACYBP SEPTIN9 SNW1
Column: jci-135-195279-s126.pdf-30-SSR4

Paper: PMC12646668
